Gene lists read by software from the paper's tables and supplementary files (Rummagene). Names were converted to human gene symbols, whatever the organism studied; row order is not kept.

Genes (65): ADIPOQ CXCL16 IGFBP3 ICAM1 SERPINE1 LIF CFD IL5 CLTC LCN2 RETN IL10 IL23A IL1A CXCL10 HGF CSF1 IL15 SERPINF1 CXCL9 VEGFA IL22 CX3CL1 CCL2 THPO GDF15 TNF IL6 IGFBP1 HAVCR1 RBP4 IL1RN DLK1 DKK1 TNFSF13B ANGPTL3 VCAM1 CCL20 SELE F3 ENG ANGPT1 PCSK9 AGER MMP2 IL27 IL3 CSF3 LEP MMP3 IL1B GAS6 FGF1 CCL19 CCL22 SELP FGF21 CST3 IGFBP5 DPP4 CD93 CCL17 CXCL13 CSF2 ANGPT2
Column: 41586_2022_5535_MOESM19_ESM.xlsx-Ext_Fig_11a-Cytokine_array_of_SPiDER_and_SPiDER-_cells_secretion_freshly_sorted_from_regenerating_muscle_at_5_DPI

Genes (26): CCN4 FGF1 CXCL13 SELE IGFBP3 TNFRSF11B IL1A ENG LCN2 CXCL10 IL15 IL1B GDF15 APCS SELP RETN VEGFA IGFBP5 IL17A POSTN IL12B IL6 CRP MMP3 CSF3 CD160
Column: 41586_2022_5535_MOESM19_ESM.xlsx-Ext_Fig_11b-Cytokine_array_of_SPiDER_secretion_isolated_from_vehicle-_bortezomib_and_SIS3-treated_mice_freshly_sorted_from_regenerating_muscle_at_5_DPI

Genes (17): IL2 MMP9 RETN CCN4 CRP IL3 GDF15 IL12B CSF2 TYMP IGFBP5 IL23A TNFRSF11B IGFBP1 CSF3 IL6 IL15
Column: 41586_2022_5535_MOESM19_ESM.xlsx-Ext_Fig_11b-Unnamed_4

Genes (36): IL13 ANGPTL3 IL1A CXCL11 MMP9 AREG SPP1 CST3 CCL2 CXCL16 IL1RN IL15 CLTC IL12B IL23A IL11 MMP2 HGF SERPINF1 CXCL1 CD40 APCS SERPINE1 DLK1 SELP IGFBP6 CXCL9 ICAM1 CXCL2 ANGPT2 CSF1 CCL11 CCL5 RETN CXCL5 CFD
Column: 41586_2022_5535_MOESM7_ESM.xlsx-Fig_5c-List_of_proteins_with_increased_secretion_in_SPiDER_cells_from_Young_and_Geriatric_mice

Genes (42): SPP1 IL1A CCL2 IL2 SELP IL4 IGFBP5 CCL20 CXCL9 IL9 IL13 CXCL10 CXCL16 FGF2 AXL TIMP2 IL17A LEP DPP4 CXCL11 CXCL13 KDR FLT1 SHH LEPR TNFRSF8 TNFRSF18 FLT4 FCGR2B CSF2 IGFBP6 CX3CL1 CXCL1 IGF1 CSF3 TNFRSF11B RETN MMP3 CSF2RB TYRO3 MMP2 CD40
Column: 41586_2022_5535_MOESM7_ESM.xlsx-Fig_5c-Unnamed_1

Genes (12): CCL2 IGFBP6 CXCL11 IL13 MMP2 RETN CXCL9 SELP IL1A CXCL16 CXCL1 CD40
Column: 41586_2022_5535_MOESM7_ESM.xlsx-Fig_5c-Unnamed_3

Genes (43): SPP1 IL1B CFD ENG CD40 EGF DPP4 CD93 CCL2 CCL22 CSF2 IL3 VCAM1 MMP3 REG3G MPO GDF15 IL27 ICAM1 ADIPOQ VEGFA IL10 MMP9 CRP CXCL1 POSTN IFNG SELP CX3CL1 IL17A FGF1 TNFRSF11B RETN HGF CD14 F3 RBP4 TNFSF13B IL22 IL2 IL5 IL23A APCS
Column: 41586_2022_5535_MOESM20_ESM.xlsx-Ext_Fig_12d-Unnamed_1; 41586_2022_5535_MOESM8_ESM.xlsx-Fig_6e-Unnamed_1

Genes (44): IL7 CXCL5 IGFBP5 POSTN ANGPT2 AHSG CXCL16 CCL11 RBP4 CST3 MMP3 IL1A TYMP CFD IGFBP6 SELP SERPINE1 SPP1 IGFBP3 IL10 IGFBP2 SELE EGF ANGPTL3 GAS6 MMP9 RARRES2 VCAM1 CXCL10 LDLR F3 IL15 CCN4 IL11 MPO IL17A FGF21 LEP IL23A COL18A1 VEGFA RETN MMP2 IL33
Column: 41586_2022_5535_MOESM20_ESM.xlsx-Ext_Fig_12e-Unnamed_1

Genes (50): CSF3 TNF AREG VCAM1 SERPINF1 IL22 IL3 CCL11 IL4 IGFBP3 RARRES2 IL17A LIF CXCL16 CCN4 PCSK9 FGF21 MPO COL18A1 CCL17 CXCL2 IL12B IL11 F3 CXCL5 SPP1 TYMP CLTC IL1A MMP2 IL15 ENG IL13 CD160 MMP9 AGER HAVCR1 MMP3 ANGPT2 DLK1 LEP IL10 POSTN CXCL10 IL23A GAS6 CSF1 SELE CCL20 SERPINE1
Column: 41586_2022_5535_MOESM20_ESM.xlsx-Ext_Fig_12e-Unnamed_5

Genes (14): MPO POSTN AREG IL13 ADIPOQ SPP1 LDLR SERPINE1 RBP4 IL7 IL5 IL33 IL6 ENG
Column: 41586_2022_5535_MOESM18_ESM.xlsx-Ext_Fig_10d-Cytokine_array_of_SPiDER_and_SPiDER-_SCs_FAPs_and_MCs_secretion_freshly_sorted_from_regenerating_muscle_of_young_and_geriatric_mice_at_3_DPI

Genes (77): RARRES2 SERPINF1 MMP9 PCSK9 CCL20 MMP3 GAS6 CXCL16 IL1B MMP2 CD14 EGF IL17A FGF1 SPP1 IFNG CCL5 AGER TNFRSF11B VEGFA APCS IL23A CXCL1 POSTN VCAM1 F3 CXCL11 IL1RN CCL19 CCL11 IGFBP6 REG3G HGF TNFSF13B CSF3 ICAM1 CD93 AREG IL11 GDF15 IL3 CRP RETN IL6 CST3 AHSG TCN1 CCL2 TNF RBP4 CXCL10 IL5 PTX3 IL2 CFD ANGPT1 MPO CSF1 CXCL2 DPP4 ANGPTL3 IL4 IL15 IL22 COL18A1 THPO DKK1 CX3CL1 CCL22 CXCL13 ENG CXCL5 DLK1 TYMP IL27 HAVCR1 SERPINE1
Column: 41586_2022_5535_MOESM18_ESM.xlsx-Ext_Fig_10d-Unnamed_4

Genes (7): IL17A CST3 CRP CXCL2 CXCL1 CCL5 SPP1
Column: 41586_2022_5535_MOESM18_ESM.xlsx-Ext_Fig_10d-Unnamed_8

Genes (23): IGF2 SPP1 VEGFA CX3CL1 CXCL1 IL4 IL6 VEGFD TYRO3 ICAM1 TNFRSF11B IL3 CSF3 KITLG IGF1 DPP4 IGFBP2 KDR CCL24 IL13 IL15 IL5 IL7
Column: 41586_2022_5535_MOESM18_ESM.xlsx-Ext_Fig_10d-Unnamed_12

Genes (40): IL2 CCL22 DPP4 IGFBP2 CCL11 TNFRSF18 IL17RB FLT4 IGF1 CCL24 CCL20 CXCL10 IL4 CXCL5 CX3CL1 CXCL16 CCL2 IL9 TNFSF11 IL7 TYRO3 IGFBP3 CCL3 MMP3 IL1B KDR IL3 CCL5 IL15 VEGFD IL13 SPP1 TNFRSF11B PPBP CXCL11 IL6 IGFBP6 TNFRSF19 ICAM1 SELL
Column: 41586_2022_5535_MOESM18_ESM.xlsx-Ext_Fig_10d-Unnamed_16

Genes (61): KITLG SELP IL3 CXCL16 TNF CCL25 IL1A IGFBP5 IL15 CCL20 IL17A IL6 CXCL11 VEGFD CCL11 KDR IL7 LEP CCL22 SPP1 IL1B IL17RB IGFBP2 IGFBP6 TIMP1 TNFRSF8 ICAM1 CCL24 CCL17 CCL19 CSF3 CCL27 FLT4 CXCL12 IFNG CCL3 MMP3 DPP4 PPBP SELL MMP2 CCL5 TNFRSF18 IL2 IL13 TNFRSF19 CXCL10 PF4 CXCL9 SHH IL9 CX3CL1 TYRO3 FLT1 IGF1 TNFSF11 TNFRSF11B TPO TSLP CCL2 IL10
Column: 41586_2022_5535_MOESM18_ESM.xlsx-Ext_Fig_10d-Unnamed_20

Genes (33): CCL2 IL13 ANGPTL3 ANGPT2 SERPINF1 MMP9 CCL11 CXCL5 CST3 CSF1 MMP2 CXCL9 IL1A IL11 CXCL1 CXCL16 IL15 CCL5 SELP CXCL11 IGFBP6 IL23A CFD IL12B SERPINE1 AREG DLK1 IL1RN RETN SPP1 HGF ICAM1 CXCL2
Column: 41586_2022_5535_MOESM18_ESM.xlsx-Ext_Fig_10e-Cytokine_array_of_SPiDER_and_SPiDER-_cells_secretion_freshly_sorted_from_regenerating_muscle_of_young_and_geriatric_mice_at_3_DPI

Genes (42): DPP4 MMP3 IL1B FGF2 IL13 CXCL16 TNFRSF8 CXCL1 RETN IL17A FLT4 IL2 FLT1 TNFRSF11B KDR AXL LEPR CCL2 CXCL9 LEP IL4 TIMP2 IL1A IGFBP5 CSF3 FCGR2B CXCL11 IGFBP6 IL9 SELP CXCL10 CX3CL1 CCL20 IGF1 SHH CXCL5 MMP2 TYRO3 CSF2RB CXCL13 SPP1 TNFRSF18
Column: 41586_2022_5535_MOESM18_ESM.xlsx-Ext_Fig_10e-Unnamed_4

Genes (63): SERPINF1 RARRES2 IFNG CSF3 MPO IGFBP3 ENG SELE ANGPTL3 ADIPOQ CCL11 TNF CCL17 LEP IL15 IGFBP1 IL5 FGF1 VCAM1 HAVCR1 RBP4 AHSG MMP2 CXCL13 CXCL11 CCL19 IL3 SPP1 CXCL16 IGFBP6 IL4 FGF21 IL1RN AGER CXCL10 CFD IL1B CSF1 F3 IGFBP2 DLK1 IL27 DKK1 IGFBP5 EGF HGF PCSK9 CXCL9 CCL22 CD14 LIF CST3 GAS6 IL1A IL11 GDF15 IL10 DPP4 ANGPT2 COL18A1 CX3CL1 IL12B IL13
Column: 41586_2022_5535_MOESM18_ESM.xlsx-Ext_Fig_10f_lef-Cytokine_array_of_whole_muscle_secretome_in_aged_and_regenerating_muscle_of_geriatric_and_young_mice_respectively

Genes (64): GDF15 CCL11 TNF IL11 ANGPTL3 AGER CXCL10 SERPINF1 CXCL11 RBP4 CSF3 CXCL13 CXCL9 MMP2 IGFBP3 FGF21 VCAM1 IL22 CCL22 TNFSF13B AHSG PCSK9 COL18A1 CCL19 IL5 IFNG HGF GAS6 IL15 LEP IL1RN IGFBP5 F3 CSF1 IL10 CXCL16 IL1A ANGPT1 CFD CD160 HAVCR1 IGFBP2 REG3G CRP DPP4 SPP1 CCL17 EGF LIF AREG IL13 IL27 IL4 DLK1 CX3CL1 IL1B MPO DKK1 IGFBP6 RARRES2 ADIPOQ CST3 CXCL1 ENG
Column: 41586_2022_5535_MOESM18_ESM.xlsx-Ext_Fig_10f_lef-Unnamed_5

Genes (6): CRP REG3G TNFSF13B CD160 ANGPT1 IL22
Column: 41586_2022_5535_MOESM18_ESM.xlsx-Ext_Fig_10f_right-Unnamed_2

Genes (37): AGER CCL17 LEP EGF GDF15 COL18A1 PCSK9 DKK1 GAS6 IL27 VCAM1 IL1B CXCL13 CXCL10 FGF21 IFNG CCL22 F3 LIF IL10 IL4 ENG TNF CCL19 IGFBP2 ADIPOQ AHSG RBP4 MPO CSF3 HAVCR1 DPP4 IL5 IGFBP5 CX3CL1 RARRES2 IGFBP3
Column: 41586_2022_5535_MOESM18_ESM.xlsx-Ext_Fig_10f_right-Unnamed_4

Genes (11): CXCL2 CCL5 CXCL5 ICAM1 IL23A SERPINE1 MMP9 CCL2 SELP CD40 RETN
Column: 41586_2022_5535_MOESM18_ESM.xlsx-Ext_Fig_10f_right-Unnamed_6

Genes (20): CST3 IL15 SERPINF1 ANGPTL3 TCN1 CXCL11 MMP2 SPP1 CFD IL11 HGF CSF1 IGFBP6 CXCL9 CXCL16 IL1RN DLK1 IL13 CCL11 IL1A
Column: 41586_2022_5535_MOESM18_ESM.xlsx-Ext_Fig_10f_right-Unnamed_12

Paper: PMC9812788
